Paper: PMC10236467
Source: Rummagene, which extracts columns of genes from supplementary tables. Genes are given as human symbols even where the study used another organism, and not in the table's order.

Column: main.nxml--Formulation
Caption: ratio of the cationic lipid was increased to reach the molar ratio of 3:1 (**Table 4**)  Particle size and zeta potential of the formulations prepared at a 3:1 M ratioC1C2C3C4C5C6
Genes (5): C2, C6, C5, C3, C4A
